Source: Rummagene, which extracts columns of genes from supplementary tables. Genes are given as human symbols even where the study used another organism, and not in the table's order.

Genes (62): RPL26 ZFP36L2 HNRNPL BACH2 UBC FCRL3 YPEL3 DDIT4 MYC SPIB EEF1G SRSF10 H4C3 HLA-B RNASEK TXNIP H3-3B MT-ND5 MT-ATP8 TSC22D3 PTPRCAP MT-ND6 HBB CTSZ CRIP2 CD69 MT2A RPL41 HLA-DQA1 ARPC1B JUNB IL2RG DDX17 BPTF MT-CO1 MT-ND3 RPS29 RPS27 DUSP1 PTP4A2 HLA-DRB1 RPS10 TXNL4A HLA-DQA2 CXCR4 RPS4Y1 EVI2B RPL17 NFKBIA KLF2 RPS17 MZT2B CSNK2B EIF1 HLA-DRB5 SRSF9 CIRBP FCRL1 EIF1AY OPN3 ZFP36 IFITM3
Column: pnas.2023216118.sd03.xlsx-Dataset_S3-Unnamed_50

Genes (32): LCN8 H4C3 PCBP1 RPS26 DUSP1 SEC11C CALR JCHAIN EIF1AY RPL36AL IER2 RPS4Y1 PPIB ID3 EIF2S3 SMAP2 HLA-DQA2 GAPDH HSP90B1 TSC22D3 RPS4X ITM2C MZB1 KDM5D DDX3Y TNFRSF17 HSPA5 HBB XBP1 TXNIP UTY MT2A
Column: pnas.2023216118.sd03.xlsx-Dataset_S3-Unnamed_55

Genes (99): PRSS57 RPL19 KIR3DL1 CST7 RPL4 LUC7L3 RPL36AL PTP4A2 RIPOR2 HLA-DRB1 MT-ND3 RPL8 RPL6 RPL39 PRRC2C CELF2 GAPDH CD74 NFATC2 BIN1 LAIR2 RPS3A DIP2A S100A10 SLFN5 ISG20 POLR2L RPL15 DUSP2 UBL5 ACTR2 ITGB1 S100B RPS3 PABPC1 SMCHD1 RBM39 HNRNPU CD52 RPS4X JAK1 EIF3F CD7 JUN GZMB RPL7A PLEK FXYD5 CD3D NKTR N4BP2L2 NKG7 WAS RPLP0 AAK1 HLA-DRB5 EEF1B2 KLF6 NBPF14 RPL29 SRSF11 HLA-DQA2 RPL38 SH2D2A VIM FNBP4 SHISA5 RPS7 FTH1 MYOM2 TXNIP FUS MBNL1 DUSP1 ACTR3 FGFBP2 CD3G DDIT4 ATM RPS27 ZFP36 CD99 TC2N KIR2DL1 RACK1 NACA CCL4L2 KIR3DL2 DDX17 RPL12 RPL18A SON RSRP1 PPDPF RPS29 RPL14 ARRB2 RPL5 SPOCK2
Column: pnas.2023216118.sd03.xlsx-Dataset_S3-Unnamed_60

Genes (59): FOS MT-ND3 CD3D C11orf98 LYN TXNL4A MZT2B HNRNPA2B1 PTP4A2 S100A9 MT-CO2 PTPRCAP RPS26 HSPA5 RPL41 HLA-DQB1 RHOC RPL26 UBC CD160 MT-ATP8 ARL4C KIR2DL3 IL2RG ASCL2 KLF6 EEF1G KLF2 MT-ND5 JUN YPEL3 RPL13A RPL17 UBE2V1 CD3E RPS17 LYZ KIR2DL1 RPS20 ACTG1 RNASEK MT-ND6 SH2D2A HBB EFHD2 MT-ND4L NDUFA13 MAP2K2 HSP90AB1 MT2A CSNK2B CRIP1 RPS4Y1 RPS10 ANXA6 DUSP1 HLA-A CORO1A GK5
Column: pnas.2023216118.sd03.xlsx-Dataset_S3-Unnamed_65

Genes (114): LY6E XCL2 NDUFA13 ARPC1B EEF1G CSNK2B CD52 KIR3DL2 TMEM204 NLRC3 RNASEK RHOC ARL6IP1 IL2RG UBE2V1 GZMH SRSF9 UBC NFKBIA SRRM2 TXNL4A HLA-B HBB MZT2B FNTA YPEL3 MT-ND3 RPS17 ACTG1 RAC2 SPOCK2 KLF2 IQGAP2 ZFP36L1 TSC22D3 RPS21 LSP1 MT-ND6 MYOM2 HLA-F PPP2R5A ARF6 ATM CYBA DDOST MT-ATP8 HLA-DQA2 FMNL1 ATP5F1E CRIP1 ATP5ME PTPRCAP RCSD1 MT-ND5 NDUFA3 MT2A RPS10 PRKX ATP5MK RBM3 GIMAP1 NAA10 HLA-C MAP2K2 RPS27 PPDPF CXXC5 RBMS1 ZFP36 PTP4A2 FGFBP2 CALR RPL26 ZBTB7A FCGR3A CD3E IFITM3 CXCR4 XBP1 PNRC1 UBL5 CD99 CEBPD CCDC88C MYBL1 STK17A HLA-DQB1 DDIT4 RPL39 DDX3Y RPS26 RPL38 EIF1AX IL32 PTGDS AAK1 RPL41 UTS2 PRF1 KLRB1 EFHD2 SRSF10 DUSP1 C11orf98 JUNB ABHD17A ARL4C DUSP2 RPS4Y1 RPS29 SFPQ RPL17 HLA-DRB5 ANKRD11
Column: pnas.2023216118.sd03.xlsx-Dataset_S3-Unnamed_70

Genes (31): HLA-DRA PTGDS CD74 HLA-DRB1 CD7 RPS4X RPS3A PABPC1 CMC1 PCBP1 HBB KIR2DL1 CD3E UTY KIR3DL1 DUSP1 RPS4Y1 EIF1AY LAIR2 WAS TSC22D3 DDX3Y UTS2 GZMK S100B H1-4 HLA-DQA1 EIF2S3 RPS2 HLA-B HLA-DRB5
Column: pnas.2023216118.sd03.xlsx-Dataset_S3-Unnamed_75

Genes (59): FTH1 PAXX TXNIP HLA-DQA1 ARF6 SFPQ ATP2B1 PSMB9 RPL39 MEF2C MT-ND3 SRSF11 NAP1L1 IFI6 PSME2 MLEC RPL38 DDX17 RPS27 TAGLN2 WASHC1 CD68 HLA-DQA2 ARL4C RPL23 ACTR2 MX1 BST2 IFITM3 MT-CO3 RETN DDIT4 MT-ATP8 PTPRC NBPF26 GAPDH LY6E RSRP1 KLF6 UBE2L6 IFITM1 HNRNPU WAS RPS20 NBPF10 WSB1 RBM39 PNRC1 PTP4A2 ZFP36 RPS29 MT-CYB N4BP2L2 HLA-C FOS PPDPF NBPF14 IFITM2 NFKBIA
Column: pnas.2023216118.sd03.xlsx-Dataset_S3-Unnamed_80

Genes (38): MT2A NBPF14 PSAP HBB TXNIP MT-ND3 MZT2B CLEC12A NME2 EIF2S3 NBPF10 CSNK2B HLA-DRB5 TYMP RPS10 TRAPPC5 RPL26 PTPRC RHOC TMBIM4 BRI3 MT-ATP8 RPL41 RPS4Y1 RPL17 UBC ARPC1B HSPA5 NDUFA13 CRIP1 RNASEK EEF1G PSMA2 RPS26 PSMA1 HIGD1A IFI44L RPS17
Column: pnas.2023216118.sd03.xlsx-Dataset_S3-Unnamed_85

Genes (68): PER1 GADD45B CRIP1 ZFP36 TMBIM4 RPL39 RPS10 CXCR4 WASHC1 RPS27 RPL41 JUNB UBE2V1 HBB RPS29 ARPC1B PTP4A2 OPN3 HLA-B MT-ND5 UBC H1-10 NME2 HLA-C RPS26 IL2RG HEBP2 TRAPPC5 RPS4Y1 IFITM3 MT-ND3 ID2 RPL17 TXNL4A BRI3 EVI2B NDUFA13 NDUFA3 PSMA2 CTSZ RPS17 YPEL3 LDHA AREG RNASEK MZT2B NBPF26 TMEM258 MT-ATP8 TAGLN2 CYBA TYMP MT-ND6 RPL37 HIGD1A LYZ HLA-DQA2 CEBPD NFKBIA CSNK2B RPL26 TSC22D3 DDIT4 SRSF9 EEF1G HLA-DRB5 FCER1A RPS2
Column: pnas.2023216118.sd03.xlsx-Dataset_S3-Unnamed_90

Genes (29): IFI6 LY6E RNF213 TSC22D3 LGALS2 BST2 EIF1AY OAS1 RPS4Y1 HLA-DQA2 MX1 DDX3Y IRF7 XAF1 UBE2L6 TMEM176B CD52 ISG15 CYBA IFITM3 STAT1 IFI44L DUSP1 DDIT4 UTY IFITM1 RPS4X CLEC10A HBB
Column: pnas.2023216118.sd03.xlsx-Dataset_S3-Unnamed_95

Genes (118): PPDPF VIM RPS29 MYLIP IFITM3 RETREG1 PDE7A RBM39 N4BP2L2 RPL7A RPS2 TGFBR2 RPS9 SATB1 SMDT1 STK4 ACTR2 JUNB RIPOR2 SCAF11 BTG1 PHF14 ID2 DDIT4 ASH1L JAK1 DDX17 CAMK4 ITGA6 ATM MT-ND4 FXYD5 EEF1B2 TNRC6B PRRC2C ANKRD44 ZFP36 SMCHD1 FNTA IL7R BPTF RBL2 CD69 MAML2 WNK1 ADTRP PLP2 MT-ND3 PIM1 ABLIM1 RASGRP1 NKTR S100A4 FNBP4 RPL39 ITM2A CEP350 NFKBIA FLT3LG PNRC1 ACAP2 AQP3 IFITM1 JMJD1C RPL38 FTH1 ATRX STK17A RPL36AL CHD3 CD3G FAM107B NOG RPS20 RPL23 RPL5 IKZF1 FOXP1 ETS1 IL6ST TC2N AAK1 GAPDH TTC14 FYB1 RSRP1 LRRN3 MYCBP2 HSP90AA1 RPS3 DHX36 TNIK RPL27A HNRNPU EPC1 SRSF11 S100A11 CELF2 RPL14 CISH PTP4A2 BCL11B RAC2 MBNL1 DNAJB1 PTPRC LUC7L3 SFPQ RPS4X RPL19 UBXN4 H3-3B CHD2 SET IL32 STT3B CXCR4 STK38
Column: pnas.2023216118.sd03.xlsx-Dataset_S3-Unnamed_100

Genes (58): DUSP1 CCR7 KLRB1 ANXA1 LYZ TYROBP IFITM2 H4C3 AHNAK CD3G EVI2B KLF2 ERAP2 S100A4 CST3 MT-ATP8 RPS20 UBC MT-ND4L HNRNPA2B1 ARL6IP1 TXNIP MT-ND6 RPL26 IFITM3 EIF2S3 RPL17 S100A11 RPL23 ARPC1B MT2A GIMAP1 CRIP1 RPS4Y1 HLA-DRA IER2 LRRN3 RPL41 PTPRCAP RPS10 CSNK2B HBB S100A8 NDUFA13 JUN RNASEK CDC42 UBE2V1 NOG CD99 MT-ND5 S100A9 MT-ND3 RPS26 RPS17 EEF1G PCBP2 IL2RG
Column: pnas.2023216118.sd03.xlsx-Dataset_S3-Unnamed_105

Genes (58): GIMAP1 RNASEK MT2A RPS27 AHNAK DDIT4 EVI2B MT-ND6 RNASET2 CRIP1 ARL6IP1 NDUFA13 MT-ATP6 H3-3B RPS4Y1 NFKBIA UBC S100A4 RPS17 PTPRCAP FOS HLA-B RPS26 IL2RG RPL39 TSC22D3 JUNB PTP4A2 RCC1 CSNK2B PIK3IP1 MICOS10 RPL41 IFITM3 CXCR4 RPL26 RPS29 UBE2V1 RPL17 CD69 S100A9 MT-ATP8 EEF1G RPS10 KLRB1 CISH MZT2B JUN PIM1 KLF2 TXNIP TMBIM4 YPEL3 MT-ND3 ARPC1B LYZ DUSP1 DNAJB1
Column: pnas.2023216118.sd03.xlsx-Dataset_S3-Unnamed_110

Genes (25): TXNIP HBB S100A11 KDM5D MT2A ZFP36 FHIT LTB ID3 IER2 IL32 RPL36AL UTY RPS4Y1 TC2N EIF1AY DDX3Y MT-ND4 CMPK1 PCBP1 RPS4X RPS26 H4C3 EIF2S3 GIMAP7
Column: pnas.2023216118.sd03.xlsx-Dataset_S3-Unnamed_115

Genes (128): TNRC6B MYCBP2 MT1X CD3G TTC14 MT2A SRSF11 RPL39 PRMT2 RPS9 MBNL1 RIPOR2 BCL11B RPL7A ZFP36 ARF6 NAP1L1 RPL29 DDX17 WSB1 SET FNBP4 CISH MT-ND4 RPL36AL IFITM3 JMJD1C FXYD5 FTH1 RPS29 GAPDH ETS1 PIM1 FLT3LG PRPF38B DDIT4 OGT RPL19 NKTR LNPEP S100A8 ATRX IL32 RAC2 KLRG1 IFITM1 RESF1 PPDPF WAS CD74 LGALS1 ABLIM1 SRRM2 GNLY ACAP2 JUN BTG1 ASH1L MACF1 PTGER2 LYZ HERPUD1 PNRC1 CCNL1 RSRP1 N4BP2L2 ANKRD44 DUSP1 IKZF1 WNK1 SMCHD1 KMT2A RBL2 STK17A STK4 FOS SH3BGRL3 TNKS2 ACTR2 PTPRC RPL14 SOD1 HNRNPU PTP4A2 ATM AQP3 CCNH TC2N PLP2 HSP90AA1 RBM39 RPL38 FNTA SON EPC1 TNFAIP3 RPL23 FOXP1 VIM PSME1 CELF2 RPL6 RPLP0 KLF6 MT-ND3 NPDC1 PDE7A UBXN4 S100A9 ZNF292 AAK1 CEP350 TGFBR2 IL7R SFPQ CXCR4 ITGA4 PRRC2C JAK1 PPP1R15A ITGA6 CHD2 RPS4X SMDT1 GSTK1 AKAP9 LUC7L3 SCAF11
Column: pnas.2023216118.sd03.xlsx-Dataset_S3-Unnamed_120

Genes (50): CRIP1 UBC MT-ND5 HLA-E PTP4A2 BTG2 HNRNPA2B1 RPL26 MT-ND6 JUNB RPS10 IER2 RPL17 ITGA4 MT-ATP8 YPEL3 PCBP1 RPL39 RPS26 PTPRC MT-CO1 RPS17 PTPRCAP CCR7 JUN RPL36A NFKBIA EEF1G CMPK1 H1-4 KLF2 HSPA5 S100A9 ITM2B DNAJB1 FOS RNASEK HBB DUSP1 MT-ND3 PIK3IP1 MT2A HLA-A CD3G MZT2B TSC22D3 LYZ MT-ND4L TXNIP RPS27
Column: pnas.2023216118.sd03.xlsx-Dataset_S3-Unnamed_125

Genes (72): TXNIP DDIT4 RPS4Y1 MZT2B FOS PNRC1 YPEL3 RPL36 EVI2B CMPK1 RPL26 JUN HLA-F RPL38 NDUFA3 SET RPL39 CD99 HLA-C CRIP1 MT-ATP8 IFITM3 RPS28 RPS17 PIK3IP1 RNASEK SNX3 ATP5F1E RPL37 MT-ND3 PPDPF NFKBIA HLA-B SFPQ HBB HNRNPL CXCR4 SRSF5 RPL17 RBM3 KLF2 FMNL1 TSC22D3 DNAJB1 DUSP1 PTP4A2 RPL34 GIMAP1 TXNL4A MT2A STT3B JUNB CD69 KHDRBS1 RPS21 RPS29 SRSF9 CIRBP ARF6 MT1X H1-10 ZFP36 EEF1G RNASET2 EIF1AY TMEM258 RPS26 RPS10 RPS27 RPS2 PTPRCAP UBC
Column: pnas.2023216118.sd03.xlsx-Dataset_S3-Unnamed_130

Genes (24): MT-ATP6 UTY MT2A ZFP36 FOS MT-ND4 RPS26 EIF2S3 RPS4X RPL36AL PCBP1 EIF1AY RPS3A MT1X H4C3 DDX3Y ID3 RPS4Y1 PASK LTB HBB MT-ND6 TNFAIP3 KDM5D
Column: pnas.2023216118.sd03.xlsx-Dataset_S3-Unnamed_135

Genes (96): DDX17 ISG20 TNRC6B SLFN5 RPS2 RPL27A FXYD5 FOS PNRC1 DDIT4 MYLIP ATM LGALS3 BPTF HIGD2A TNFAIP3 MBNL1 NKTR GSTK1 RPS29 CD8B RSRP1 SYNE2 IFITM3 MT1X PPDPF ARF6 MT-ND4 ZFP36 JUN LGALS1 CAPG PHF14 ETS1 RPL36AL IKZF1 RPS3A PTP4A2 SRSF11 EPC1 LUC7L3 RORA NPDC1 DUSP1 DUSP2 SMCHD1 KLRG1 PPP1R15A RPL19 IL7R SET GAPDH PRRC2C N4BP2L2 RPL38 MT-ND3 ITM2B HLA-DPA1 AAK1 CXCR4 KLF6 RPL39 FTH1 CELF2 SRRM2 KMT2A HSP90AA1 MT2A TC2N CCNL1 STK4 DHX36 ASH1L RPS21 RBM39 PTPRC FMNL1 SFPQ CD74 BTG1 RPS27 CD8A CD3G RPL14 KLRB1 VIM RAC2 JAK1 PLP2 RPLP0 WNK1 PPP2R5C HLA-DPB1 RBL2 HLA-DRB5 BCL11B
Column: pnas.2023216118.sd03.xlsx-Dataset_S3-Unnamed_140

Genes (47): MT-ND6 HBB YPEL3 CSNK2B JUN IER2 KLF2 PCBP1 TXNIP GIMAP1 MZT2B RPS17 DUSP1 RPS10 MT-ND5 PTPRCAP HSPA5 EEF1G UBE2V1 MT-ATP8 LYZ PCBP2 MT2A RPS26 MT-ND3 RPL17 NDUFA13 S100A9 TSC22D3 RNASEK RPS4Y1 UBC ARPC1B MT-ND4L S100A8 RPL41 H4C3 KLF6 CRIP1 RPL26 CD3G FOS EIF2S3 IL2RG ITM2B HLA-A IFITM3
Column: pnas.2023216118.sd03.xlsx-Dataset_S3-Unnamed_145

Genes (66): NDUFA13 PTP4A2 RPL26 CYBA CD8A KLF2 TXNL4A MT1X RPS29 PIK3IP1 MT-ATP8 PTPRCAP KLRB1 TOB1 CRIP1 RPS26 ARPC1B HLA-B ARF6 RPL39 RPS21 CD8B UBE2V1 PNRC1 HBB EEF1G ARL6IP1 CXCR4 MT-ND6 RPS17 GIMAP1 NFKBIA CSNK2B RNASEK LYZ RPL17 FOS TSC22D3 PPDPF RPS2 JUNB DDIT4 IFITM3 YPEL3 CD69 RPS27 IL2RG RPL41 TXNIP CCL5 MZT2B SRSF9 H1-10 ZFP36 PCBP2 TMBIM4 RPS10 EVI2B HLA-DRB5 DUSP1 MT2A SFPQ MT-ND3 RPS4Y1 UBC GNLY
Column: pnas.2023216118.sd03.xlsx-Dataset_S3-Unnamed_150

Genes (24): UTY PCBP1 TNFAIP3 HBB IER2 FOS MT-ATP6 HLA-B DDX3Y RPS4X ZFP36 MT-ND6 DUSP1 H4C3 HLA-DRB5 HOPX KDM5D MT2A RPS4Y1 RPS26 EIF2S3 EIF1AY RPL36AL MT1X
Column: pnas.2023216118.sd03.xlsx-Dataset_S3-Unnamed_155

Genes (132): HLA-DRB1 HLA-C ACTR2 PFN1 TNFRSF4 SRSF9 LY6E RIPOR2 HLA-DPA1 RPL27A EEF1G PARK7 ZYX S100A6 MT-ND4 WAS RPS20 ARHGDIB IKZF1 TNFRSF18 CD74 ANXA2 SMDT1 UTY ZFP36 CD2 PTP4A2 RPS28 JUN HLA-DRA FLNA GAPDH HNRNPU TXN CCNL1 BIN1 ETS1 KMT2A CXCR3 GIMAP1 DDX17 N4BP2L2 PPDPF CLIC1 HSPA8 GSTK1 LEF1 RAC2 SELPLG CD99 SHISA5 RPS29 MTR RPL39 RPL38 H3-3B HLA-DQA2 VIM ARPC3 RPS21 S100A11 LAIR2 HLA-DRB5 PTPRC RPLP2 RPL37 S100A4 FCMR PLP2 SCAND1 SPSB3 NOG BIN2 GUK1 RGS10 GMFG LSP1 IFITM3 PSMB8 MRPL54 THOC3 AQP3 SH3BGRL3 ICAM3 MBNL1 CCNH ATM MYL6 SMCHD1 CD70 PNRC1 CORO1A FTH1 HLA-DPB1 RPL36AL TTC14 MT-ND3 S100A10 CASP1 FXYD5 RPS27 LGALS3 NPDC1 RPS2 CTSA C12orf75 DDIT4 IL32 PHF14 PSME1 LGALS1 RBM39 HIGD2A MDH2 VSIR FLT3LG RPL23 TCF7 SRSF11 HERPUD1 MYO1G SESN3 TGFBR2 DOK2 STK4 ACTG1 ISG20 ATP5PD LUC7L3 CST7 HLA-DMA FOXP3
Column: pnas.2023216118.sd03.xlsx-Dataset_S3-Unnamed_160

Genes (48): HBB CXCR4 RPL17 CRIP1 CD3G S100A8 CSNK2B LGALS3 RPS26 RPS10 YPEL3 PTP4A2 PCBP1 ZFP36L2 ARPC1B S100A9 RPS20 CTLA4 RPS4Y1 CDC42 LYZ KLF2 MT-ND6 MT-ND5 CST3 CCR7 RPL26 ATP1A1 UBC RNASEK MT-ATP8 TSC22D3 TXNIP DUSP1 JUN JUNB IER2 PTPRCAP IFITM3 MT-ND3 EVI2B BTG2 MT2A EIF2S3 EEF1G RPS17 TAF15 HSP90AB1
Column: pnas.2023216118.sd03.xlsx-Dataset_S3-Unnamed_165

Genes (67): PNRC1 DUSP1 RPS4Y1 RPS27 MT-ATP8 SRSF9 UBC PTPRCAP CSNK2B TXNL4A RPL17 MT2A SET PTP4A2 EVI2B RPS26 EGLN2 TSC22D3 GIMAP1 HLA-DRB5 RPL38 HNRNPDL SPSB3 IL2RG C11orf98 ZFP36L1 RPS17 TMEM204 NAA10 CXCR4 RNASEK S1PR4 CD69 VSIR DDIT4 DNAJB1 RPL26 TXNIP RPL39 UBE2V1 JUNB RPS10 HLA-DQA2 PIK3IP1 LYZ YPEL3 RPL41 MZT2B SFPQ RPS2 IFITM3 ENTPD1 MT-ND3 CRIP1 NDUFA13 ARPC1B ECH1 RPS29 KLF2 NFKBIA H1-10 PPDPF HLA-B HBB EEF1G ARL6IP1 PDCD7
Column: pnas.2023216118.sd03.xlsx-Dataset_S3-Unnamed_170

Genes (39): SHISA5 PCBP1 HLA-DPB1 RPS26 CXCR4 RPS4Y1 CD82 ZFP36L2 MT2A GAPDH CYBA HBB H1-4 CCR4 IER2 KDM5D EIF2S3 RAC2 PFN1 IL32 CD74 DDX3Y ZFP36 ARHGDIB IFITM3 HLA-B H4C3 LAIR2 UTY ID3 RPS29 FLNA HLA-DRA CLIC1 CD52 CORO1A FCMR EIF1AY RPS4X
Column: pnas.2023216118.sd03.xlsx-Dataset_S3-Unnamed_175

Genes (136): H3-3B IKZF1 ETS1 SMDT1 CMPK1 JUNB FNTA HSP90AA1 CHD3 RPL14 PHYKPL TNRC6B SMAP2 MT2A SNX3 LUC7L3 TRIR PNRC1 ANKRD11 BCL11B PDE3B ATRX CYBA RPL19 RASGRP1 YBX1 CXCR4 NOG VIM SRSF11 SMCHD1 KMT2A PTP4A2 S100A11 RPS3 CISH CLEC2D RPS2 EEF1G TAGLN2 GRAMD1A RPL36AL NKTR SRSF9 ABLIM1 HIGD2A ARF6 HNRNPL HNRNPU ACTR2 WNK1 TGFBR2 TNIK GAPDH ZRANB2 S100A4 FXYD5 PCBP1 N4BP2L2 SUN2 CELF2 IFITM1 RSRP1 ATM JMJD1C RIPOR2 RPL27A YPEL3 RBBP6 NFATC2IP NBPF19 STK17A PLP2 RBL2 ANKRD44 CCDC88C RPL38 FNBP4 MZT2A RESF1 DDIT4 DHX36 RBM39 ITSN2 AAK1 RPS4X STK4 FMNL1 MYLIP RPS26 CHD2 LNPEP GSPT1 ASH1L NAP1L1 STT3B PHF14 PLAAT4 PTPRC BTG1 MBNL1 RAC2 RCAN3 TRIM44 PDE7A SET MYCBP2 IL7R FOXP1 FTH1 TTC14 MZT2B NSA2 SFPQ ADAR RPL23 IFITM3 KHDRBS1 PTGER2 RPL39 FAM107B TTC3 SRRM2 ZFP36 PIM1 SATB1 RPS29 ITGA6 DDX17 TNKS2 CEP350 JAK1 FNBP1 IL32 PRRC2C INPP4A
Column: pnas.2023216118.sd03.xlsx-Dataset_S3-Unnamed_180

Genes (55): MT-ATP8 RNASEK RPS26 SNRPN RPS4Y1 LYZ EEF1G ECH1 EIF2S3 RBM4 S100A8 TUBA1A CRIP1 EIF1AY TNFAIP3 IL2RG RPL41 NDUFA13 ERAP2 HLA-B TXNIP KLF2 ARPC1B EVI2B JUN TSC22D3 RPL26 PCBP2 MT2A GIMAP1 RPL38 CSNK2B IFITM2 UBE2V1 RPL23 MT-ND4L RPS20 MT-ND5 PASK DUSP1 PTPRCAP S100B RPS10 RPS17 HBB NME2 MT-ND6 C16orf54 RPL17 RPL27A RBM39 S100A9 C11orf98 RCC1 YBEY
Column: pnas.2023216118.sd03.xlsx-Dataset_S3-Unnamed_185

Genes (74): IFITM2 SFPQ KLF6 JUN ERAP2 ECH1 GIMAP7 ARPC1B KHDRBS1 CXCR4 RPL17 EEF1G MT-ATP6 DDIT4 TGFBR2 CISH LYZ RNASEK DUSP1 MT-ND3 TSC22D3 KLF2 RAB5C STK17A ATF7IP2 RPS26 SRRM2 S100A9 RPS17 TXNIP JUNB ARL6IP1 GIMAP1 GIMAP4 MT-ND6 MICOS10 CSNK2B RBM4 SNRPN UBE2V1 PTP4A2 RPS10 NDUFA13 MZT2B NAA10 CD69 IL2RG RNASET2 RPL26 MT-ATP8 YBX1 HLA-B EVI2B CYBA IFITM3 NFKBIA PCBP2 C11orf98 MRPS24 FOS RPL41 SRSF10 PTPRCAP RCC1 RCSD1 RPS2 SRSF9 EGLN2 TXNL4A PIM1 NME2 YPEL3 PASK MT2A
Column: pnas.2023216118.sd03.xlsx-Dataset_S3-Unnamed_190

Genes (20): GIMAP7 UTY CD99 S100B EIF1AY HBB DDX3Y MT-ND6 RPS26 RPS4Y1 RPS4X LTB EIF2S3 TGFBR2 DDX5 PCBP1 KDM5D MT2A RPL36AL TXNIP
Column: pnas.2023216118.sd03.xlsx-Dataset_S3-Unnamed_195

Genes (173): MT-ND6 BIN1 PTP4A2 N4BP2L2 SATB1 PLAC8 JUN PHF14 SRSF11 ZBTB7A NRIP1 MYBL1 CCL5 DNAJB1 ZBTB16 FXYD5 SET PDE7A LAIR2 LIME1 ARL4C LST1 CHD2 DUSP1 KLF6 RIPOR2 IKZF2 CD40LG NKTR SETX PLP2 EIF3A ARF6 HLA-DRB1 MYLIP RORC RAC2 SLAMF1 TSPO RPL14 RBL2 UBE3A PAG1 CHD9 ATM ISG20 HLA-DRB5 SLFN5 TTC3 FTH1 NCR3 KLRC1 RPL36AL CXXC5 SYNE2 GZMK RPS2 NR1D2 MBNL1 RSRP1 ZNF292 KMT2A DDIT4 LUC7L3 HERPUD1 CD74 EML4 PPP2R5C IL7R MT2A RORA SMDT1 GAPDH ANKRD44 CD27 ARHGDIB ZRANB2 CD5 PSME1 UTRN GPR65 HLA-DQA2 GSTK1 CD8A PPP1R15A DHX36 MACF1 RPS29 KLRB1 IKZF1 KTN1 LYZ DIP2A TC2N CCL3L1 MT-ND3 RBM39 JUNB LITAF PPDPF CCDC88C EIF3F FOS HLA-DPA1 ITCH ITGA6 PAK2 FMNL1 CCNL1 CD8B CD2 TNIK SLC4A10 PLAAT4 ZFP36 FNTA LSP1 MT1X NKG7 PRRC2C HLA-DQB1 ZFP36L1 CCL4 CXCR4 RPL23A AAK1 ASH1L TIGIT ODF2L IFITM3 TCF25 CEBPD BCL11B TGFBR2 RBMS1 PRMT2 CEP350 SYTL2 TNRC6B RGS10 AHNAK COTL1 CERK VIM CELF2 DUSP2 DDX17 SRRM2 HNRNPU RPL39 INPP4A HLA-DMA GZMA RPL38 GZMH RPS3A KLRG1 CD99 SMG1 GSTP1 CST7 HLA-DRA HLA-DPB1 IFITM1 EEF1G BPTF EOMES HIGD2A SFPQ CMC1 SPEN LGALS1 LY6E
Column: pnas.2023216118.sd03.xlsx-Dataset_S3-Unnamed_200

Genes (69): PCBP1 HLA-A HLA-E UBE2V1 H4C3 ARL6IP1 CSNK2B MT-ATP8 FOS CRIP1 PPP1R15A UBC MT-ND4L MT-ND6 LYZ RPL26 KLF2 PTPRCAP MAP2K2 RPS27 NCR3 GNLY NDUFA13 IER2 S100A8 RNASEK MT-ND3 JUN PTP4A2 MT-ND5 DUSP1 NFKBIA HNRNPA2B1 S100A9 GIMAP1 PCBP2 RPS26 IL2RG EVI2B EEF1G RPS10 YPEL3 HSP90AB1 RPS17 RPL39 JUNB RPS4Y1 HSPA5 TSC22D3 IFITM2 MT2A TXNIP CMC1 EIF2S3 H1-4 KLF6 RPL36A CDC42 ARPC1B GADD45B RPL17 BTG2 HBB MT1X IFITM3 LGALS1 MZT2B HLA-DQB1 RPL41
Column: pnas.2023216118.sd03.xlsx-Dataset_S3-Unnamed_205

Genes (82): ARPC1B IFITM3 CD99 FNTA MT-ND3 HLA-DQA2 RPS17 NFKBIA GIMAP1 ZFP36L1 TNFAIP3 KLF2 HERPUD1 DUSP1 RPS27 CCDC88C MT1X YPEL3 RPS21 GZMA SFPQ MZT2B TSC22D3 PIK3IP1 ZBTB7A MT-ATP8 MT2A DUSP2 PPDPF RPS26 HLA-B PTPRCAP MT-ND6 HBB DDIT4 ARF6 DNAJB1 LITAF TXNIP UBC CXCR4 FMNL1 ZFP36 HLA-C H3-3B RBM3 RPS10 PTP4A2 RPL39 IL2RG NDUFA3 RPL26 TXNL4A EVI2B ARL6IP1 RNASEK ANKRD11 RPL17 SRSF10 RPS2 CD74 EEF1G C11orf98 CIRBP IFITM2 GNLY SRSF9 HLA-F RPL41 KLRB1 RPS4Y1 JUNB LSP1 CEBPD UBE2V1 CSNK2B CD69 RPS29 HLA-DRB5 GZMK CRIP1 EOMES
Column: pnas.2023216118.sd03.xlsx-Dataset_S3-Unnamed_210

Genes (32): ETS1 TNFAIP3 PCBP1 ATF7IP2 IFITM3 KLRB1 EIF1AY H4C3 RPS4X DDX3Y HLA-DRB5 RPS3A RPS4Y1 MT1X HLA-DPB1 RPS26 IFITM1 CD74 MT-ND6 HLA-B IER2 EIF2S3 UTY HOPX KDM5D H1-4 TC2N RPL36AL HBB SLC4A10 DDIT4 MT2A
Column: pnas.2023216118.sd03.xlsx-Dataset_S3-Unnamed_215

Genes (96): PTPRC HLA-DPA1 ZFP36 EPC1 LGALS1 ATM N4BP2L2 RPS26 NFATC2 RPS27 RPS7 HERPUD1 RPL36AL RPL6 JUNB KIR3DL1 ARRB2 RBM39 MACF1 DUSP2 RPS4X RPLP0 RPL39 ZRANB2 CD74 TTC14 MYOM2 ITM2A NKTR IFI16 RPL8 PYHIN1 RPL19 UBXN4 RPL5 WAS KLF2 DDIT4 RPS3 ZNF683 MBNL1 CXCR4 CELF2 EEF1B2 DUSP1 RPL18A ZFP36L2 DNAJB1 DYNLL1 ACTR2 TPT1 PLEK FXYD5 RPL38 ACTR3 FGFBP2 HLA-DQA2 SYNE2 SLFN5 RPL29 PPDPF BCL11B NACA EEF1D CX3CR1 VIM H3-3B TXNIP CD3G LUC7L3 GZMK SH2D2A SRSF11 RPL7A HLA-DRB1 PTP4A2 LAIR2 TAF7 MT-ND6 IFITM3 FTL CD52 DDX17 HLA-DRB5 GZMB RPL14 KMT2A KLF6 FTH1 FUS RSRP1 RPS29 SELL JUN ADD3 UCP2
Column: pnas.2023216118.sd03.xlsx-Dataset_S3-Unnamed_220

Genes (51): ARPC1B CD3G GADD45B NDUFA13 CSNK2B PLEK RPL17 IFITM2 RPS10 TYROBP KLF6 S100A9 PTPRCAP RPS26 CRIP1 RPS4Y1 RPL26 RNASEK GZMA MT-ND6 RPL41 KIR2DL3 JUN H4C3 HLA-DQB1 EIF2S3 MT-ND4L FCGR3A HLA-B RPS17 MT-ND5 CD160 IFITM3 PCBP1 TPT1 DUSP1 NDUFC2 NAA10 MYOM2 UBE2V1 CD8B GZMK HLA-DQA1 UBC MT-ATP8 FGFBP2 PRMT2 MT2A CDC42 EEF1G IL2RG
Column: pnas.2023216118.sd03.xlsx-Dataset_S3-Unnamed_225

Genes (59): IL2RG UBC IFITM2 SPON2 EEF1G CSNK2B CMC1 NDUFC2 PTPRCAP RPL41 TSC22D3 GIMAP1 TYROBP DUSP2 HBB UBE2V1 RNASEK CXCR4 HLA-DRB5 ZFP36 NAA10 ARPC1B TMBIM4 RPS4Y1 CLIC3 NDUFA13 SELL HERPUD1 RPS29 HLA-C HLA-B RPS27 DUSP1 KIR2DL3 MT-ATP6 JUNB RPS17 DNAJB1 MICOS10 MT-ND3 CRIP1 PTP4A2 C11orf98 LAIR2 RPS10 FGFBP2 MT-ATP8 RPL26 ARL6IP1 IFITM3 SRSF10 RPL17 NFKBIA DDIT4 RPS26 HLA-DQA2 YPEL3 MZT2B EVI2B
Column: pnas.2023216118.sd03.xlsx-Dataset_S3-Unnamed_230

Genes (30): H1-4 CD160 RPS4X TSC22D3 HBB LAIR2 DDX3Y RPS4Y1 RPS2 XCL2 KDM5D CD74 CXCR4 DUSP1 EIF1AY UTS2 HOPX HLA-DRB5 FCGR3A HLA-DRA HLA-DQA2 RPS3A UTY EIF2S3 RPS26 S1PR1 IER2 PCBP1 ZFP36 ZFP36L1
Column: pnas.2023216118.sd03.xlsx-Dataset_S3-Unnamed_235

Genes (130): HLA-DRB5 RPS4X N4BP2L2 PPP2R5C JUNB LAIR2 S100B FTH1 UCP2 CXCR4 ZNF683 PRSS23 RPLP0 RPL39 SYNE2 HLA-DQA2 FCGR3A SFPQ XPO1 BPTF FOS PTGDS BCL11B KLF6 DDX17 LGALS1 SH2D2A TC2N RPS29 RSRP1 TTC14 OGT DDIT4 RPL38 PRRC2C PHF14 PRPF38B CEBPD HNRNPU GZMH SMCHD1 DUSP2 RIPOR2 UTY ARRB2 KMT2A JUN U2SURP CNN2 NKTR TAF15 RPL19 DUSP1 CHD2 ROCK1 PPP1R15A RBM39 UBXN1 SLFN5 KMT2C CD74 PRF1 GIMAP1 ITM2A NIN PTPRC MACF1 ASH1L PNISR STK17A RPL14 IL7R H3-3B MRPL10 ITSN2 ALOX5AP LYZ ADGRG1 ISG20 S100A8 UBXN4 HERPUD1 PLAAT4 TNRC6B NACA SRRM2 NKG7 KIR3DL2 SRSF11 MT1X NFATC2 EIF3A MBNL1 TOB1 GAPDH FGFBP2 KLRG1 CST7 DNAJB1 PPDPF SRSF1 CELF2 ATRX GZMB RPL36AL MT2A LUC7L3 S100A9 JMJD1C RPS20 RGS10 DIP2A RPL6 RPL7A MYOM2 ANKRD44 FXYD5 SIT1 ZFP36 CCNL1 ATM LITAF ARAP2 RPS4Y1 IFITM3 SHISA5 EML4 ACTR3 TTC3 WAS
Column: pnas.2023216118.sd03.xlsx-Dataset_S3-Unnamed_240

Genes (83): FOS CSNK2B SON GIMAP1 EEF1G GZMB PTGDS MT-ND6 CD40LG S100A8 EIF2S3 ECH1 HEXA TAF1D HNRNPU MT-ND4L CITED2 NAA10 RPL17 PCBP2 JUN PSMA1 RPS2 LGALS1 MT-ND3 UBC CHMP4A PNRC1 GZMH MT-ATP8 GNLY RPS4Y1 MYOM2 MT-ND5 EIF5A NDUFA13 RNASEK IFITM3 UCP2 PTPRCAP HBB KLF6 SAMHD1 ARPC1B ERAP2 SFPQ HLA-DRB5 CRIP1 AIF1 RPS17 HNRNPA2B1 SDHD RPS10 HLA-A TXNIP C11orf98 SLFN5 LYZ IL2RG S100A9 SH2D2A RPS20 CD160 HSP90AB1 CTSS ARL6IP1 FCER1G PRMT2 IL7R DUSP1 UBE2V1 GZMK IFITM2 H4C3 RPL26 NME2 RPS26 XBP1 NDUFC2 RPL41 DDIT4 RHOC TMBIM4
Column: pnas.2023216118.sd03.xlsx-Dataset_S3-Unnamed_245

Genes (67): HLA-B SARNP NDUFA13 CRIP1 FCGR3A STXBP2 RPL26 DUSP1 HSPA5 ZFP36 UBE2V1 IL2RG SIT1 RPL17 RPS26 EIF2S3 PTPRCAP RNASEK RPS17 RPL41 U2AF1 C11orf98 DUSP2 MICOS10 CTSW TXNIP PSMA1 ARPC1B HERPUD1 DDIT4 CXCR4 JUNB MT-ATP8 RPS10 EIF5A HLA-DRB5 TMBIM4 CD69 GIMAP1 MT-ND6 HIGD1A RBM4 TPST2 RHOC NFKBIA CDC42EP3 NME2 EVI2B ARL6IP1 TMEM204 CSNK2B NDUFC2 PRF1 NAA10 CHMP4A HBB XCL2 ECH1 CD300A TSC22D3 EEF1G TOB1 IFITM3 GIMAP4 IFITM2 ZFP36L2 UBC
Column: pnas.2023216118.sd03.xlsx-Dataset_S3-Unnamed_250

Genes (35): GNLY GIMAP4 FOS MT2A XCL1 EIF2S3 HLA-B GZMB CD160 HLA-DRB5 PCBP1 KDM5D KIR3DL1 SRSF5 UTY EIF1AY DDIT4 HBB H4C3 CXCR4 RPS4X RPL36AL TC2N RPS4Y1 TSC22D3 MT-ND3 CD7 CD74 RPS2 TNFAIP3 IER2 GZMK RPS26 DDX3Y EIF1AX
Column: pnas.2023216118.sd03.xlsx-Dataset_S3-Unnamed_255

Genes (138): KMT2C ASH1L DUSP2 MT-ND4 PNRC1 RPL19 BTG1 CCR7 TRA2A FRYL PLP2 LGALS1 HSP90AA1 MT-ND3 ZRANB2 YTHDC1 TLE4 UCP2 CEP350 DDIT4 DIP2A PRKACB SRRM2 AAK1 LTB BIN1 SCAF11 MYOM2 SMDT1 RPL38 ANKRD11 ZFP36 FXYD5 RBL2 RBM39 GSTK1 LNPEP GZMB WAS S100A10 SH2D2A HIGD2A RPL29 RIPOR2 FNBP4 RBM25 FGFBP2 NKG7 NUCKS1 LUC7L3 NKTR CHD2 NACA STK4 ARAP2 JUN N4BP2L2 SRSF11 PSME1 LAIR2 CD74 ABLIM1 TNRC6B FOXP1 SMCHD1 EPC1 RSRP1 FCGR3A WSB1 GAPDH CD3G FTH1 UBE3A TC2N CD99 SMG1 IFITM3 ISG20 SH3BGRL3 PPDPF ANKRD44 RPL36AL HLA-DQA2 NBPF19 ZNF292 MBNL1 RPS7 TTC3 DDX17 TXNIP CHD3 HLA-DPA1 RPL27A PDE3B ATM RPS29 BCL11B RPL6 IKZF1 CEBPD RPS26 KIR3DL1 CISH FUS RASA2 SATB1 PLEK HNRNPU TGFBR2 CELF2 PTP4A2 KIR2DL1 VIM ATP5PD RNF213 HLA-DRB1 CCDC88C JUNB SYNE2 PYHIN1 PTPRC RPL14 JMJD1C MYCBP2 CLEC2D TSPO SLC38A1 RAC2 PRRC2C DHX36 SYNE1 NBPF26 MT2A ACTR2 ZNF638 STK17A C19orf53 HLA-DRB5
Column: pnas.2023216118.sd03.xlsx-Dataset_S3-Unnamed_260

Genes (64): JUN RNASEK IER2 EVI2B HBB PRF1 MT-ATP8 MT-ND5 LYZ PDIA3 PLEK HNRNPA2B1 MT-ND3 PTP4A2 TXNIP HLA-DRB5 CMPK1 HLA-DQB1 ITM2B HLA-E RPL41 JUNB NFKBIA HSPA5 DUSP1 UBC TMED4 MT-ND6 PGK1 FCGR3A PTPRCAP RPL17 RPS10 PTPRC UBE2V1 ANXA6 CORO1A RPS17 RPS4Y1 CRIP1 RPL36A IL2RG RPL39 EEF1G HLA-C OSTF1 SPN RPL26 MT-ND4L RPS20 RPS26 NAA10 MZT2B IFITM3 GZMA PRMT2 YPEL3 KLF2 HLA-A CD3G CALR RBM38 S100A9 CSNK2B
Column: pnas.2023216118.sd03.xlsx-Dataset_S3-Unnamed_265

Genes (94): RPS17 FNTA SPON2 RPL26 CSNK2B RPL38 KLF2 RPS10 MT-ATP8 MT-ND6 CXCR4 CTSW MT-ND5 UBC RPL39 MICOS10 ATM DDOST RPS21 GZMB HSPA5 FCGR3A DUSP2 FOS GZMH HLA-F HLA-B HLA-DRB5 RPS29 MZT2B TXNL4A CCDC88C RPL37 NDUFA13 YPEL3 ARL6IP1 MT-CO1 LY6E HBB ZFP36 JUNB ISG20 STK38 RPS4Y1 NFKBIA EEF1G GIMAP1 MYOM2 TMBIM4 SRSF10 LYZ ATP5F1B FMNL1 PSME2 NAA10 GZMA CLIC3 RCSD1 PSME1 NKG7 ARPC1B DDIT4 TSC22D3 PTP4A2 PPDPF RNASEK TYROBP RPS27 DUSP1 EIF1AY PTPRCAP CRIP1 HLA-C HLA-DQB1 EVI2B HLA-DQA2 ATP5F1E RPL17 CD99 P4HB DDX3Y NLRC3 LAIR2 IL2RG MT-ND3 UBE2V1 RPL41 ANXA2 IFITM3 RBM3 MT-ND4 RBM4 PRF1 FGFBP2
Column: pnas.2023216118.sd03.xlsx-Dataset_S3-Unnamed_270

Genes (21): LTB RPS4X KDM5D CD74 UTY KIR2DL1 HLA-DRB1 PCBP1 LAIR2 RPL36AL RPS4Y1 HLA-B EIF1AY TC2N KIR3DL1 HLA-DRB5 H4C3 IER2 DDX3Y VIM EIF2S3
Column: pnas.2023216118.sd03.xlsx-Dataset_S3-Unnamed_275

Genes (31): RPL29 RPL19 RPS4X NKTR WAS RPS29 ACTR3 EEF1B2 NACA KLF6 NUCKS1 RPL18A RPL12 HSPH1 GAPDH HLA-DQA2 FTH1 FTL PPDPF MYOM2 RPS3 JUN LAIR2 RPL6 MT-ND3 RPL5 PTP4A2 RPS7 RPLP0 UBE3A RPL7A
Column: pnas.2023216118.sd03.xlsx-Dataset_S3-Unnamed_280

Genes (15): MT-ND3 PTPRCAP RNASEK MT-ATP8 RPS17 RPL26 RPS26 RPS10 RPL17 ARPC1B HLA-E EEF1G MT-ND4L RPS4Y1 GSTM1
Column: pnas.2023216118.sd03.xlsx-Dataset_S3-Unnamed_285

Genes (53): RPS17 C11orf98 IFITM3 UBC SNRPG CSNK2B MZT2B IL2RG EEF1G RPS29 SNF8 TXNL4A SRSF9 KLF2 TXNIP DDIT4 RPL39 HLA-C ARL6IP1 CXCR4 FCGR3A RABL6 MT-CO2 ARPC1B MT-ATP8 MT-ND3 CD247 HBB RPL26 PDIA4 PTPRCAP HLA-B TSC22D3 NFKBIA RPL17 PPDPF GLRX5 HLA-E PSMA2 RPS4Y1 U2AF1 RNASEK EIF1AY SRSF5 RPL41 HEBP2 PSAP CRIP1 RPS10 TLNRD1 RPS2 RPS26 PTP4A2
Column: pnas.2023216118.sd03.xlsx-Dataset_S3-Unnamed_290

Paper: PMC8379935 (part 2 of 3)
